Paper: PMC6105712 (part 6 of 7)
Gene lists read by software from the paper's tables and supplementary files (Rummagene). Names were converted to human gene symbols, whatever the organism studied; row order is not kept.

Column: 41598_2018_31102_MOESM4_ESM.xls-Gene_lists-Unnamed_13
Caption: Table S3
Genes (923): UBALD2, RASL11B, TAF12, ICOSLG, H3C1, ESYT1, USP2, C11orf24, MAD2L1, PBDC1, GTSE1, SEMA3C, CHRD, ACAN, FAM20C, CDH11, COASY, ZNF664, VPS37B, TK1, SRF, HSPB8, CAVIN4, KDM1B, CORO7-PAM16, ELK3, MIDN, RRM2, CRLF3, COLQ, IGK, HEYL, RNF34, NEXN, POLR2C, H2AC13, HECW2, PRKAG3, E2F7, POLN, USP38, PM20D2, MYOM3, ARHGAP11A, SNX17, KRT82, LTF, SRSF10, SLN, PANX1, ZNF555, STMN2, FBN1, CSRP3, BTBD6, RPL3L, PDLIM3, ITGA11, GRK3, PPM1E, CDK18, TIAM2, USP40, SGCD, DEPDC1, ARB2A, MEF2D, RASGRF1, NUSAP1, LMOD2, IRAK1, EXOG, RTN4IP1, ADCY2, HUNK, PTGS1, PCNA, MCM10, FLRT3, SH2B3, AURKB, DCLK1, IER3, SRL, MYH7, P2RY2, NEB, MYH3, OGA, CIT, MAPRE1, TNNC2, NFIX, DAPK3, ANLN, ANTXR2, PPARGC1A, PLEKHO1, TBX1, SMIM5, VXN, NUCKS1, TFPI2, ZNF608, TMEM38A, IL21R, FAM227B, MYH8, RAB40B, ACTR3, CKMT2, RAD54L, DACT1, RBBP5, LRRN4CL, ATP8B2, HACD1, ATAD2, PGP, PCLAF, TGM2, C2CD3, PCDHB12, FPGS, CERS6, UHRF1, CFAP61, EN2, ARID5A, MAL, IMPG2, TNFAIP6, RFLNB, TOMM40, RRAD, ITGB1BP2, ZNF146, HIPK3, ZNF280B, CTNNAL1, DNAJB5, WNT5A, NID2, COLEC12, CCNJ, SNRPN, BGN, FAM13C, SLC25A15, SRPRA, ASMTL, PRR11, PPP1R1A, BUB1, DCBLD2, TUSC2, H4C13, MYL3, NDC80, NUDT11, CACNB1, H3C11, PHOSPHO1, PDZRN3, USP43, RPS16, ABCC9, MXRA5, FAP, KCNJ2, POSTN, ALYREF, MYBPC2, HSPB7, TSPY2, SLC24A2, KIF18A, INHBA, MKI67, POMK, RUSC2, MSANTD4, AGK, CAMK2B, NCAPG, OR12D2, NEMP1, KIF11, CHI3L1, BRIP1, XBP1, GPCPD1, TBC1D15, KIF2A, CMTM6, PKDCC, NT5E, AASS, ZDHHC12, APOBEC2, STYX, SLC16A2, DPY19L3, PKP1, OLFML3, SHD, DNAJC4, SLC30A9, UBE2N, FEM1A, ANKRD52, ATP8A1, CENPW, SLC44A3, MFSD2A, MAP3K20, RRP1B, GNAI2, KNL1, PLTP, TRIM38, ZNF592, LRRN1, GPRC5B, LDHA, SETDB2, MSH5, ASPM, MYLIP, NFIL3, EIF5A2, PKHD1, HBEGF, ZC3H12C, HJV, STIM1, RGS16, YES1, BORCS5, PIGZ, KIF24, BEAN1, CCNC, SLC2A4, WIPF3, DESI2, CCNK, SAP30, SPOPL, OGT, DLGAP5, ACTC1, PKNOX2, SERPINB12, MIX23, DUSP10, KLHL30, NTF3, TEX2, GJD2, MED13L, AIMP1, NMRK2, DTL, UBE2D4, ATP1B4, LAMA2, RPS6KB2, ARL4D, PGAM2, APOOL, CACNG1, FKBP4, EAF2, FRK, ATAD3A, VMA21, IL6ST, ZNF93, EIF4G3, AMZ2, CARNS1, PPID, PRDM8, MTX3, SGO1, SLC33A1, GPSM2, CAPN3, COQ10B, EIF4EBP2, FABP3, AGBL1, GMFB, RGS2, TACC1, HS2ST1, H1-0, CENPV, TP53INP1, NCKAP5L, PLCL1, SLC1A4, PIAS2, TUBGCP4, ARHGAP31, TMEM69, HTR2B, ABCA4, CPEB2, INA, CFL2, TRIM72, CSTF3, PRC1, KLF2, MRC2, CFAP97, RAB9B, PLEKHA2, PAQR5, EXO1, ACTN2, EDNRA, CAMSAP2, LRRC1, WARS1, TSR1, EGR1, OBSL1, SERPINE1, HMGN1, TAB3, KRTAP5-8, UTP15, IFFO1, VCF1, CCNA2, ATOSA, HENMT1, ABI3BP, H1-5, CTSC, NOP14, SMIM15, FRAS1, PPP1R3C, MYBPH, CDK1, OTUD4, CTSH, NREP, MDFIC, PSMA3, PDIA3, CDCA8, KLHL31, STC1, SPAG5, ODC1, SLCO3A1, MOSPD1, HCN2, SLC4A3, LIFR, KLHL40, CASZ1, ACTMAP, ITGB8, AIF1L, VGLL2, F2R, ANKRD50, MMP15, AKNAD1, TAMALIN, DUSP3, EREG, LFNG, JPH1, METTL1, CRIP1, NUFIP2, TMEM185A, AKAP6, TRO, ERBB4, MGAT4A, LPCAT4, NID1, ALKBH1, PDE2A, ITGA4, SAMTOR, PPDPF, NRAP, PCGF5, PTAR1, BRD10, PBK, SACK1D, NDP, LMOD3, PPP1R3A, SERPINB7, MINAR1, CKS2, ATP2A2, SLBP, HEMK2, ZFAND3, CLCN4, DNASE1L1, UNC5B, MFAP2, GGA2, H3-3A, GPNMB, PLAU, CYLD, LRP8, ZNF106, CEP128, UTP11, MCTS2, ESCO2, B3GALT2, DNAJC8, PALMD, ENAH, P2RX1, TIPE3, FRMD4B, VCAN, RLIM, RPS27A, JPH2, CENPF, RCC2, CCBE1, SLC1A3, ACTA1, GUCD1, FUOM, SPRY2, ENOPH1, OSGIN2, FMNL1, ETV5, LRRC66, OR2S2, BTG3, ZFP36L2, PAICS, EEF1A2, TOR1AIP2, TNNI2, SGCG, NDUFS4, MMP14, BAZ1A, TRIM63, ZNF451, ST6GALNAC2, PPP1R12B, CCNB2, PIK3CA, SUCO, ENO3, NAV2, NCAPH, MYOZ2, METTL8, ADGRG1, KDM7A, MAPDA, CLINT1, AKTIP, FSD2, HTRA1, HSPB6, PDE7A, RPS28, RPL22L1, CKAP4, PABPC1, PPTC7, VSTM4, RDH5, NR4A1, ATP11C, HDAC9, TPM2, GRIP2, PPM1K, STAM2, TUBA1A, COX6A2, IQCB1, CD24, ZNF438, RCAN2, SLC6A15, TNFRSF21, YRDC, SLC6A6, COA4, GNG5B, CTR9, CHRNG, ALDH1L2, MYOT, CD46, SLC25A4, PCDH18, ASF1B, ITGA7, HTR3E, KCTD12, HMGN3, IVNS1ABP, BHLHE40, DMWD, IGFBP4, BCLAF1, NOAZFP, GOLPH3, SKA3, SAR1B, MYH7B, CARNMT1, FIBIN, ICE2, DDN, PYROXD1, MAMDC2, BTG2, GSTT2, GAMT, SLC6A13, TMOD1, VTA1, TCAP, ZBTB10, GLB1L, SCAF1, BRMS1L, GSTT2B, IPMK, TXLNB, SYT6, SEC63, RPS6KA5, PRKAA2, NEGR1, CAND2, WBP1L, CADM2, JUNB, SUGT1, SH3BGR, EXOC2, ATP9A, RPRM, VCAM1, CNN2, GYS1, RARB, CHAC1, RASGEF1A, CDC6, MMP2, CHSY1, NMNAT2, FER1L6, TIMM50, CACNA1H, PKD2, LDLRAD3, PDIA4, ACTA2, IQCK, DMC1, C10orf71, FST, MAP3K8, ZNF639, CENPP, PLCD1, SHCBP1, ZNF507, SKA1, CEP20, SORBS1, ZYX, PRICKLE2, ZNF474, AHNAK2, PTP4A3, SGTB, WDR45B, RAPH1, LZTS1, FSTL3, TNNT3, ZNF397, KRT31, GRSF1, IFT70A, CCNE2, EFHD2, CNDP2, CLDN12, BNC1, NUDT17, CRLF1, CHD3, PACSIN3, MOB1B, PRKCQ, TNC, LRRN3, TSPAN14, KCNQ4, NPTX2, CAPN6, TPM3, BMP2, VGLL4, HOOK3, POU2F1, GPC2, CDC20, SREBF2, PTPN13, ELN, KPRP, FGF7, RAP2A, PTPRD, CEACAM19, METTL4, DCP2, MAMLD1, HMBS, PRKG1, GRAMD2B, SLC6A9, USP14, PRR16, RANBP10, SVIL, SCML1, MPI, FNIP2, PCDH7, NFX1, CA3, E2F8, A1CF, UBE2W, WSB2, PHF10, H3C13, TRDN, NLN, TCEAL7, BRF1, LTBP1, CYSLTR1, CMKLR1, GJD4, PCNX1, C1QL3, MPC1, JPT1, CMYA5, APOL4, SH3PXD2B, FHOD3, SREBF1, ADAMTSL1, NAV3, GRIA3, EYA3, ADIPOR1, ARHGAP29, XIRP1, SULF1, KNSTRN, TPP1, MTM1, FANCI, ABHD17A, AXL, IGSF23, ROS1, MAPKAPK5, GBP6, ZNF561, UAP1L1, HMBOX1, AHR, MYOM2, ENC1, CPLX1, METTL23, OMA1, AFAP1L1, ACSS2, RAP1B, HDAC5, EP300, MGAT4B, KIF20A, CD55, CCNA1, TMOD4, TMC6, KANSL1L, HK2, RPN2, SH3GL1, CCND2, CACNG6, SNAPC3, SEMA3A, TRAF6, KCNB1, TAF9B, ANKRD9, NGFR, YARS1, NOP9, PAN2, ADPRM, CKAP2L, RGS13, FAM120AOS, MEF2A, KCNH1, ASXL2, NAPG, FZD3, SLC35C1, SLC38A1, MYF6, RGCC, PGK1, LRRC39, CNPY1, SMOC1, CCDC169-SOHLH2, PRKRA, CCDC110, ARPP21, RGS4, RHOB, CYP2J2, RFC3, ANP32E, JUND, TLE3, SCN4A, ACSL4, IGSF8, H6PD, SLC35F5, HASPIN, DGKI, AGL, DYNLL2, A2M, SLCO4C1, GPX7, MYOM1, PODXL, TECRL, PLK1, PDXP, TUBA8, ATXN7L3B, PCK2, TWF1, RAI1, ST8SIA2, TPX2, H2AC21, GPRC5D, ADGRE2, OR4C46, IKZF5, IGSF22, TMEM11, NACA, RMND5A, CHST3, ZNF827, THSD1, FBXL22, MYBPC1, HAS1, LGI1, TMPO, LDB3, SMYD1, ZNRF3, CKM, LRRC58, DUSP7, SORBS2, PLEKHG7, TICRR, SNAPC1, C6orf120, CTNNA3, FOXM1, MET, DPYSL5, CEP55, TRPV2, GPR107, CDCA2, HRC, PURB, FLG, TAF5L, GPKOW, LRRC73, TGFB3, TRAF5, YIPF7, NT5DC3, UCP2, MYOG, FDPS, BIN3, TOR4A, THBS2, XIRP2, ADAMTS4, SHLD2, NES, TTN, SCN5A, TBL1XR1, INPP5F, GNA13, KCNT1, TOP2A, H2BC15, STING1, TP53INP2, LIG3, LCOR, CDC42EP1, CACNA1S, FHL3, SESTD1, CDK12, DNAJC10, TDG, BASP1, CNNM4, ATP7A, KIF14, MCAM, FBXO27, ZDBF2, NEIL3, MID1IP1, C11orf58, NEK6, C17orf58, MYH6, FAM111B, KIF23, THEMIS2, MME, FILIP1, HJURP, CEMIP, ITGAX, PLN, MEF2C, ZNF610, TTLL11, EHBP1L1, PRR13, MLIP, SPPL2C, CLMP, DUSP19, KATNB1, FCER1G, DMD, INO80C, PI4K2A, COL6A3, ULBP1, ADAMTS9, ENOX2, C21orf91, H2BC14, KIF2C, RB1, SBK1, TBP, SNX6, FZD6, ZNF280A, ADAMTS5, DCK, COPZ2, TAL2, VLDLR, SYPL2, TBX15, CENPI, PRKCA, FTCDNL1, PHF2, ZNF532

Column: 41598_2018_31102_MOESM4_ESM.xls-Gene_lists-Unnamed_14
Caption: Table S3
Genes (317): SLN, NEIL3, ANTXR2, RPRM, SEMA3C, HUNK, ITGA7, HDAC9, PRKG1, ALDH1L2, SERPINB7, KRT31, CNDP2, NUSAP1, FSTL3, FIBIN, ST8SIA2, ABCA4, KIF24, ITGAX, RAB40B, MAD2L1, AGBL1, FRAS1, RGS16, SLC4A3, SGO1, LRRC1, H4C13, DAPK3, TIPE3, CNN2, UNC5B, COLQ, KIF20A, AKNAD1, MTM1, A1CF, MAMDC2, KNSTRN, RDH5, ARHGAP29, CHAC1, CDC6, GYS1, MYL3, MYH7, SERPINB12, SNX17, ADGRG1, RAB9B, ACSS2, BRIP1, RCAN2, CCNB2, PRICKLE2, EXO1, KIF18A, SEMA3A, LRP8, PTPN13, CKAP2L, IGSF22, AGL, SGCG, PDE7A, LPCAT4, TOR4A, CEMIP, SGTB, TSPAN14, PRKCA, BEAN1, CKMT2, ATP1B4, SBK1, SKA1, HSPB7, SH3BGR, VGLL2, CD55, IGSF8, NMRK2, ACTA1, CDK18, NMNAT2, RGS4, PPP1R3A, ITGB1BP2, SLC6A9, INO80C, DCK, KPRP, ERBB4, ADAMTS4, OLFML3, SLC6A15, CDK1, P2RX1, SRPRA, NT5DC3, KATNB1, NID2, KLHL40, FDPS, TAL2, GJD4, SMOC1, TNFAIP6, AHNAK2, MYBPC2, KIF14, GBP6, EEF1A2, HDAC5, FHL3, H2AC21, RAPH1, PAQR5, RASGRF1, CNNM4, PRKCQ, CCNA2, CSRP3, KIF2C, MYF6, PDXP, NEMP1, CD24, UAP1L1, TRAF5, DTL, HECW2, PLK1, HCN2, FAM111B, NAPG, FOXM1, INA, CENPI, ADGRE2, MYOM1, ZFP36L2, LTBP1, H1-5, AURKB, PDZRN3, RUSC2, NCAPH, CTSC, ACSL4, MCAM, KCNQ4, TNNC2, RRM2, CDC20, PHOSPHO1, PCLAF, NDC80, H2AC13, LDB3, CPEB2, JPH1, CDCA2, MME, TFPI2, PRR11, SORBS2, ITGA4, TMC6, KNL1, LDLRAD3, ITGB8, MFSD2A, SREBF1, SLC25A15, HBEGF, ANLN, ULBP1, ZC3H12C, CMKLR1, BUB1, LRRN4CL, NDP, ESCO2, MEF2A, CYSLTR1, ASPM, P2RY2, SCAF1, PPP1R1A, WIPF3, DNASE1L1, CHI3L1, YARS1, TRAF6, CENPF, PRR16, TECRL, STING1, EYA3, SLC1A4, STMN2, CACNG1, PPM1E, TICRR, TSPY2, NCAPG, RASL11B, NUDT11, FLG, XBP1, MAMLD1, SLCO4C1, CMYA5, SHCBP1, DEPDC1, PLCD1, CDCA8, CCNE2, GPX7, ACTA2, YIPF7, NCKAP5L, TIAM2, APOL4, LRRN3, MKI67, COL6A3, SAP30, RGCC, IGK, PBK, PRDM8, USP43, STC1, RPS28, MYOM2, ZNF474, DMC1, MMP2, UHRF1, PDE2A, DLGAP5, IMPG2, EXOG, F2R, KLF2, FST, MCM10, XIRP1, AASS, FABP3, GRIP2, A2M, ADAMTS9, PKDCC, NRAP, DPYSL5, PRC1, SORBS1, CYP2J2, FBXO27, FEM1A, MMP15, SLC24A2, H2BC14, KIF11, MYOT, ANKRD52, COX6A2, SMYD1, TRIM38, ACAN, TP53INP2, CCNA1, ZNF280A, INPP5F, SKA3, CFAP61, MYBPC1, HJURP, SH3GL1, NR4A1, NAV3, TOP2A, PRKAA2, SETDB2, HACD1, PACSIN3, GTSE1, CACNA1H, CEP55, CRIP1, MINAR1, DDN, HSPB6, HTR3E, PCK2, FRK, HASPIN, BTG2, ZNF106, SLC25A4, KIF23, PCDH18, C11orf24, INHBA, CTSH, SYPL2, CA3, SRF, TMOD4, TPX2, GPRC5B, XIRP2, ST6GALNAC2

Column: 41598_2018_31102_MOESM4_ESM.xls-Gene_lists-Genes_DOWN
Caption: Table S3
Genes (487): ATP7B, OXSR1, ENO2, RNF144B, PCYT2, PPP1R27, YWHAG, AMOT, FLVCR2, CELA2B, NACC2, IGFN1, SLC61A1, ZNF622, CDKN3, MAGT1, SLC9A1, PSMD5, PGM5, OPN3, CEP170B, E2F1, NRAS, PDLIM1, PNPO, NKAIN1, INHBE, GDPD5, UBR7, GOLIM4, AREG, SDE2, GLUD1, NRG1, AOX1, CSDC2, FAM20B, INPP4B, C1orf105, VAMP3, UBE2M, YIF1B, SOCS7, INTS14, ACTN4, FASN, TMEM14A, CACNA2D1, PEX26, AKAP11, TENT5B, PLCH1, UNC45B, SEMA6C, SQLE, OIP5, RCC1, IFNA1, CASQ1, SLCO5A1, FAM219A, PPME1, PLEKHA1, DPYSL4, ARHGAP23, LAPTM4B, C6orf15, LIPG, DCLK2, ELMOD1, MAP2K3, H2BC13, LEUTX, PDLIM7, ZNF823, TGFBRAP1, NIBAN2, TSPAN2, EMP1, DSTN, TGFB1I1, ST3GAL4, PREPL, HMGCS1, COL11A1, PDHA1, VPS26A, CDKN2B, PDLIM5, DHCR7, EXOC6, BOP1, RRAS, DIAPH2, OR10G7, NPPA, FRY, VEGFC, EPS15, C3orf52, XRCC4, HMGCR, NUP133, EIF5AL1, DPP9, TP53I3, HEY1, PTPN20, DNAJB1, CAMKK2, CCDC59, SLC17A2, ARSK, CNN1, ELOVL6, KCNA10, SERPINH1, MINDY1, EPHA4, NUTF2, TDRD1, JUP, RABGGTB, UCP3, TRIP13, XKR8, H2BC3, MFSD6, STARD4, CRMP1, LDAF1, LPCAT3, SCN3A, MGAT5, LSS, MVD, PLEC, DUSP5, TBC1D4, SLC38A5, JAG1, CCDC91, MCRIP1, CNTN3, MPV17L2, ADISSP, RAB3B, PER1, MSN, JAM3, CAV1, GPC6, EHD2, SNX12, SAMD5, RUBCNL, GSTT4, PITPNM3, ALDH1B1, EFR3B, RBM3, TAGLN2, CES4A, OR2L8, NKIRAS2, SCRG1, MICAL1, SYNC, TRAM2, SHF, MYORG, GMPR, PPP3CC, MUC1, PSPH, PLP2, MIER2, POP1, PCNX3, TM4SF1, ZBED4, NPAS2, TSPYL5, PCED1B, GEMIN5, DENND2C, MYO5A, MAP1LC3A, PLAGL1, ADAMTSL5, LIMS2, PNPLA3, TMC7, TLN1, ARHGEF37, OR7A5, PEG10, KLF8, MORN4, NXPE2, MCF2, CHML, PLK4, ATAD5, CDC25C, LRRFIP2, CPZ, KLHL38, OR4X1, TESK1, MYD88, SMAP2, ITGA5, PRUNE1, PLIN3, TAF13, ZFPL1, C1QL4, RASAL2, L1CAM, CCNB1, TCF19, CDK2AP2, PLAAT5, RASGRP3, MYH10, FCGR2B, CCDC85A, CYRIA, MXRA7, MMS19, EXPH5, SNX7, COL10A1, PHGDH, ZWILCH, ITPR2, FTSJ1, TCAF1, MON1B, PTPRB, HYOU1, GALNT17, FERMT2, ACLY, DUSP8, HAPLN3, FBXL16, LBH, ANO10, CCDC190, LNX2, FAM89A, SLC35A4, CD36, RTL3, NOCT, TMEM158, FOLR1, IGFBPL1, PCDH19, FAM120A, MTMR3, NCS1, URB1, TRPC4AP, DNER, CRIM1, HAS2, PYCR1, DPP4, CAVIN3, MYH2, NAGA, GSG1, SLC25A1, SDAD1, MAPKAPK3, CDRT15, LONRF1, ATP6V0E1, OS9, INSIG2, CCDC186, PNPLA4, SSX4, VSIR, XPR1, ALPL, SCD, CCNDBP1, SPATA31C1, SRM, CA7, EMP3, PPIP5K1, NT5DC2, CARMIL1, SLC35F1, ITPRIP, PRAMEF2, EFHD1, CACNG4, DUSP1, PAMR1, MYH9, RETREG3, ACOT1, G6PC3, BAIAP2, TTK, ERLIN1, MICB, DRP2, SOD3, TNNT1, TMEM132A, SERPINI1, MSMO1, NSMCE1, LCA5, CELSR1, TUFT1, TMEM97, CENPU, CD276, ACACA, SEMA7A, PINK1, ARL4A, MYL2, GTF3C6, FBXO16, KIF1C, TJP2, UPRT, VAC14, SORCS3, LPXN, TPD52L1, DPP3, TSR2, TCAF2, PPP1R17, LOXL4, PLAAT2, H2AC8, BAMBI, CENPK, GAB2, PDCD1LG2, CEP85, ATOSB, PABPC4, TP53I11, COL12A1, SYDE1, ADIRF, TOM1L2, LGALS1, AHSA1, VARS1, TSPAN7, GINS2, GDF6, MAPRE3, CHSY3, NPNT, STIP1, DIAPH1, SEL1L3, OLFM2, TPRG1, SGK1, AKR7A2, RPL39L, CSPG4, FOXC2, ADAMTSL4, TIMM8A, SLC25A51, PPFIBP1, PIK3C2B, CDC45, DNTTIP1, GNLY, CREBBP, GRIK2, RAPGEF1, CYP4F2, GRK2, RRP12, PLA2G15, TMEM169, CLN6, AVPI1, MBD3L2, ITGB3, SNX11, KIR2DS4, INSIG1, LDLR, MYL9, EXOSC6, HNRNPA0, SACK1H, TPMT, CDK4, GPRC5A, ACTR1A, PPP2R3A, KRT80, IL20RA, TMT1B, NFATC3, RTL8B, TMEM164, FRRS1, TGFB2, BCL2L11, MYEF2, PHKA1, DHCR24, PADI2, ARAF, ZDHHC16, NOC3L, MYBL2, EPB41L4A, CNIH1, GAS2L3, CILP, EIF4EBP1, CMKLR2, MICA, CARD9, BLM, MTHFD2, FBLN1, INPP5A, ATP8B1, KLHL2, COX8A, TIMP3, MGLL, OLFML2A, CRIP2, TPD52L2, PKP2, IGF2R, IPO4, SLC35A2, PRKD1, STK39, CDH8, VEGFA, SLC22A5, EGF, ENPP4, OSTF1, MELK, PDRG1, MICAL2, SRPX2, KCTD5, ANGPTL1, CAVIN2, SLC39A9, ATP6V0A1, CD109, SEMA3E, KCTD9, SH3BGRL2, CENPE, RNF115, TAGLN, VAT1, AKAP13, MAP3K6, NECAP1, POU5F1B, HSD3B2, SCAMP2, CTNNBIP1, CPD, DUSP14, TTC39B

Column: 41598_2018_31102_MOESM4_ESM.xls-Gene_lists-Unnamed_17
Caption: Table S3
Genes (606): RNF34, EN2, SHD, IER3, POSTN, H3-3A, ATP7A, PTPRD, CACNB1, SLC6A6, MAP3K20, ZNF592, TTLL11, CKAP4, ATOSA, APOBEC2, ATP8A1, BASP1, IL21R, C21orf91, GPCPD1, TACC1, SPAG5, ACTMAP, ASXL2, SHLD2, MED13L, MID1IP1, MOB1B, METTL1, MAPRE1, DCP2, AGK, WNT5A, YRDC, RBBP5, HMGN1, MMP14, MYOZ2, FCER1G, ADCY2, ZNF532, JPH2, ATXN7L3B, HTR2B, ADPRM, RCC2, SLC38A1, EP300, ZNF608, TBC1D15, LCOR, CCNC, PAICS, FZD3, SACK1D, CSTF3, ATP2A2, CCNJ, CHST3, GRK3, WARS1, BRMS1L, NT5E, NAV2, ARL4D, TCEAL7, TDG, PPP1R3C, LMOD3, MXRA5, TIMM50, VCAM1, TGM2, HJV, METTL23, ACTR3, CAPN6, BIN3, E2F8, TRIM63, PLEKHA2, ARID5A, BCLAF1, PCNX1, KCNJ2, RPN2, PKP1, NEXN, SPPL2C, ABI3BP, FMNL1, H1-0, GGA2, CKM, RB1, CCND2, PLCL1, GPSM2, ITGA11, SPRY2, ZDBF2, EDNRA, LFNG, DGKI, CCDC169-SOHLH2, VLDLR, MSH5, VCAN, GMFB, ICE2, SERPINE1, ADAMTS5, NACA, CTNNA3, C6orf120, BAZ1A, TAF9B, GPR107, TPM3, ADAMTSL1, RRP1B, OGT, GPC2, UCP2, TMEM38A, MAPDA, TP53INP1, MSANTD4, ZNF93, SLC2A4, CACNA1S, ZBTB10, VGLL4, PDIA4, RFLNB, GNG5B, TMEM69, CORO7-PAM16, ANKRD9, TNNI2, RANBP10, FUOM, PIGZ, PANX1, HIPK3, PBDC1, PGK1, PLEKHO1, PPDPF, ZFAND3, SNAPC1, CHD3, COASY, CAVIN4, PPID, ZNRF3, FLRT3, SAMTOR, HRC, DESI2, AHR, KANSL1L, VXN, TWF1, PPM1K, GRIA3, HEYL, SEC63, CERS6, KDM1B, MYLIP, HS2ST1, ZNF610, CTR9, CFAP97, STYX, CENPV, PURB, FKBP4, DNAJC4, CARNS1, SLC6A13, EGR1, HAS1, NUDT17, MYH8, CRLF1, CFL2, MEF2D, AIMP1, NOP14, IRAK1, SNAPC3, ZNF555, NUCKS1, PLAU, CPLX1, RPS6KB2, TPP1, VPS37B, LMOD2, LRRC73, C1QL3, FAM20C, ZDHHC12, GNAI2, FANCI, BNC1, TMEM11, MDFIC, MAL, RAD54L, MET, DUSP3, AKTIP, PODXL, GNA13, SLC33A1, SLC30A9, RAP1B, THSD1, SVIL, MFAP2, FILIP1, ALKBH1, E2F7, PIAS2, AIF1L, ASF1B, IGSF23, SLC1A3, RGS13, SLC35C1, ATP8B2, PCNA, NFX1, CHRNG, MYH7B, FRMD4B, TOR1AIP2, KCNT1, SYT6, CMTM6, MAP3K8, PKHD1, LTF, EAF2, TMOD1, RARB, AXL, ENAH, PI4K2A, SH3PXD2B, HEMK2, ZYX, PGP, CAPN3, ASMTL, YES1, C2CD3, CCDC110, KCNB1, NLN, RAP2A, CDH11, STAM2, TOMM40, VTA1, THEMIS2, MYH6, RPS16, EXOC2, CENPP, LGI1, TPM2, RHOB, BRD10, PPARGC1A, MYH3, COQ10B, POMK, MRC2, VSTM4, POLR2C, ENOX2, MGAT4A, MCTS2, OBSL1, KDM7A, DMD, DCLK1, CLMP, GSTT2, UBE2W, RPL22L1, GOLPH3, PRKAG3, JPT1, NFIL3, FAM120AOS, ATAD2, SCN4A, NID1, GSTT2B, PDIA3, EIF4G3, MLIP, TAMALIN, PIK3CA, SCML1, IQCB1, GLB1L, PLN, POLN, CAND2, OR12D2, WBP1L, HK2, OTUD4, FSD2, PAN2, MYOM3, DMWD, FBXL22, EIF5A2, DPY19L3, GAMT, USP14, PDLIM3, TNNT3, ENOPH1, GJD2, H3C1, SLC16A2, UBALD2, OSGIN2, LRRN1, BHLHE40, H3C11, ELN, PPP1R12B, PALMD, DNAJC10, B3GALT2, VCF1, RPS27A, NEGR1, COA4, ZNF561, TBP, USP40, VMA21, FZD6, UTP15, SCN5A, ALYREF, COPZ2, LRRC39, UTP11, IPMK, AKAP6, WDR45B, CIT, NGFR, PPTC7, CDK12, SPOPL, UBE2N, MOSPD1, FAM13C, JUNB, TNC, MPI, TBX1, FAM227B, SRSF10, IVNS1ABP, SESTD1, SLC35F5, PSMA3, KLHL31, BGN, TBL1XR1, SNRPN, RPL3L, CKS2, DCBLD2, SLC44A3, RTN4IP1, SMIM15, CCNK, CEP20, SUCO, IKZF5, NOAZFP, OR2S2, H3C13, MTX3, CEP128, ACTC1, FAP, ETV5, ZNF280B, COLEC12, EHBP1L1, EREG, GPNMB, FER1L6, TTN, BMP2, TUSC2, UBE2D4, OGA, TK1, DACT1, TRPV2, DUSP10, MYOG, ACTN2, TUBGCP4, NTF3, NDUFS4, ZNF507, TNFRSF21, ZNF397, TAB3, SMIM5, NREP, C17orf58, METTL4, LIFR, CARNMT1, MAPKAPK5, CTNNAL1, ATAD3A, TCAP, SULF1, ROS1, RMND5A, PYROXD1, ICOSLG, EIF4EBP2, FHOD3, NEK6, TXLNB, KCNH1, HSPB8, BORCS5, NEB, PHF2, GUCD1, LZTS1, NPTX2, CYLD, CCBE1, ANP32E, RAI1, USP2, DNAJB5, ANKRD50, TUBA8, CACNG6, IFFO1, PCDHB12, EFHD2, RFC3, TLE3, H2BC15, BTG3, PKD2, TMEM185A, USP38, IFT70A, LDHA, SUGT1, TEX2, CD46, PGAM2, DUSP7, SGCD, HMGN3, IGFBP4, LAMA2, ARHGAP11A, BTBD6, ELK3, SNX6, HMBS, ATP11C, ABCC9, SH2B3, BRF1, RGS2, ESYT1, RPS6KA5, PTP4A3, PRKRA, TBX15, STIM1, LRRC66, CAMSAP2, IL6ST, KRT82, C11orf58, TRO, GPKOW, CLINT1, SRL, CENPW, CNPY1, KCTD12, RASGEF1A, IQCK, DYNLL2, CAMK2B, CEACAM19, THBS2, PRR13, NOP9, TRDN, ZNF664, TAF12, TUBA1A, PHF10, WSB2, PCDH7, CASZ1, ZNF438, HMBOX1, POU2F1, SLBP, FTCDNL1, SAR1B, H6PD, ZNF827, TRIM72, ENC1, MIX23, LRRC58, ZNF451, PCGF5, ODC1, CLCN4, KLHL30, ADIPOR1, RRAD, ZNF146, LIG3, FBN1, DNAJC8, DUSP19, TGFB3, MPC1, NES, SLCO3A1, NUFIP2, RLIM, CRLF3, GPRC5D, GRSF1, ARHGAP31, HTRA1, SREBF2, FPGS, PLTP, KIF2A, C10orf71, CDC42EP1, CADM2, PKNOX2, NFIX, KRTAP5-8, ZNF639, AFAP1L1, PTAR1, GRAMD2B, ARPP21, OMA1, ARB2A, CLDN12, AMZ2, PTGS1, CHSY1, HOOK3, PM20D2, ENO3, MIDN, PABPC1, TSR1, TMPO, PLEKHG7, MYBPH, FNIP2, CHRD, TAF5L, JUND, OR4C46, APOOL, MEF2C, HENMT1, METTL8, ATP9A, MGAT4B, ABHD17A, FGF7

Column: 41598_2018_31102_MOESM4_ESM.xls-Gene_lists-Unnamed_19
Caption: Table S3
Genes (1284): MACROD1, LAMB3, OSGIN2, RRAS2, VEGFA, HTR2B, SAP30, AMIGO2, MGLL, NCAM1, SDC2, TMEM11, STYX, EPHB3, ASTN2, PKP1, NEFM, EXO1, MPI, TMEM182, RARB, MEF2C, SMIM15, NKAIN4, STING1, GPC6, MYOZ2, NEURL2, RRP1B, MVD, AFAP1L1, MYL3, ZBTB10, TMEM158, LTBP2, RUBCNL, CA7, FEM1A, SHISA4, EPGN, ACOT11, RPRM, XRCC4, GBP6, MACF1, GRIP2, FAP, NOTCH1, ABTB2, ZNF438, DCK, SLC44A3, ADAM12, LPCAT4, MICAL2, SHD, KCNN3, TRIM38, IGFBPL1, PLXDC1, FGF7, EPB41L3, KCNQ4, OTUD4, ITGA5, USP38, CAPN3, AGL, ICAM2, NLN, C11orf24, SUCO, PPP1R27, NEMP1, PRRX1, HUNK, UTP15, KIF18A, CACNG6, ITGA4, SLC6A13, CAMK2B, NUDT11, BGN, RANBP3L, NEXN, NT5E, TCAF2, PLEKHG5, WWTR1, HDAC5, TBL1XR1, ARHGEF37, ECHS1, FAM20C, SLC26A7, CORO7-PAM16, NAPG, AXL, FAM13C, HACD1, NCAPG, PPDPF, GPKOW, RPS26, ARHGAP10, NUDT14, DENND2C, NPNT, ADAM19, ARL4A, PGAM2, AKNAD1, TRAF5, RNF144B, SMPX, CYLD, GDPD5, RSPRY1, CEP55, ANKRD50, CASQ2, LDB3, ICOSLG, CD46, KIRREL1, HMBOX1, RGCC, RGS13, UCP2, DCN, CAVIN3, TIPE3, CCND2, DES, DOK3, OLFM2, COL1A1, MAPRE3, SEMA3A, PPID, EIF5AL1, NID2, PRKAB2, TGM2, SACK1D, PROB1, ATXN7L3B, NDC80, COL8A1, EN2, ATP8A1, CAND2, PTPRB, VCAN, TP53INP2, DTNA, PLTP, S100A16, UHRF1, DMC1, PPP1R1A, SLC4A4, TAMALIN, OR6B3, CLINT1, SEMA7A, CMKLR1, BOP1, TAF9B, NDP, DYRK2, ENO3, HSP90B1, KRT80, GMPR, FASN, RAPH1, ITGB1BP2, AHR, VSTM2L, SYT6, SKA3, NR4A1, MME, DKK3, COL11A1, SEMA6C, WDR5, SLC25A4, XIRP1, CKM, PRICKLE1, SCD, PDLIM7, MYH2, HMMR, CADM2, H4C13, C10orf71, SCN5A, CA3, RABGGTB, SGTB, TNFAIP6, FHOD3, EEF1A2, FSD2, SLC6A6, CTNNA3, BIRC5, TPX2, PCDH9, CDH8, FMNL1, USP13, MAP1A, LZTS1, BIN3, FDPS, SLC6A9, TUSC2, SRPX, GALNT17, FABP3, HK2, ADGRG1, CYSLTR1, CIPC, FILIP1L, RECK, HTRA3, TTN, ERBB4, FAM120A, MCM10, SCN3A, PACSIN3, ADGRE2, CYRIA, L1CAM, RB1, RPL3L, CASQ1, IL32, CCNA1, CSRP2, FTSJ1, MIDN, BAG3, E2F8, CYB5R1, BUB1, NUSAP1, LRRC39, FBXL22, INHBE, TAS1R1, PLAU, MTCL1, PSPH, RPL10, EFHD2, MYL9, FILIP1, SRF, PABPC4, PRDM8, MYBPC1, THEMIS2, ARHGAP29, CHST7, CHIT1, KCNJ2, LRRC1, NSMCE1, IQCK, RCAN2, AIG1, AKAP6, CBS, MYCL, TK1, CIT, NCS1, TNNC1, CMYA5, MFSD2A, ADORA2B, TIAM2, INPP5F, ATAD3A, SLCO3A1, OBSCN, GSTT2B, NTF3, LMCD1, PPP1R3C, TLE3, LRRN4CL, RRAD, TNFRSF21, POLN, CDK1, GSTT2, TEX2, ZNF639, ST6GALNAC4, PHGDH, ZC3H12C, EIF5A, COQ10B, TUBA1C, MICAL1, SYTL2, RAMP1, MTHFD2, MYOT, MYH3, PCDH18, FSTL3, CAMK2A, TPP1, TGFB1I1, SLC4A3, VCF1, EHBP1L1, VAMP3, FAM227B, LFNG, NRAP, PPP2R3B, DKK1, CACNA1S, EIF4EBP2, CDK15, RSPO3, DAPK3, GOLGA6L2, CYP2J2, DNAJA4, AFF2, ADIPOR1, TBX15, CAV1, BTBD6, OLFML2A, MGAT5, TNS1, PLEKHF1, VCAM1, SLC1A4, ITGAX, EGF, FBLN2, KLHL4, SLC1A3, HIPK3, THBD, CD36, WSB2, POU3F1, IRS1, PLCE1, TUBA8, POLR2C, SLC16A2, CERS6, NECTIN3, PCGF5, LRP8, TMC6, ACSS2, HYOU1, ARID5A, METTL1, SGCG, SLC38A1, KIF4A, TMEM233, GLS, ERBB3, MYOM2, RGS2, MKI67, PLEKHG7, PKDCC, PVR, PAMR1, OR52I1, DLGAP4, AK1, LRRN3, SPOCD1, PRKG1, ACAN, ARHGAP24, SLC16A3, LUM, KCNA10, OTUD1, H2BC14, GJD4, COL27A1, MYF6, COASY, ACSL1, TUBA3E, LIPG, KIF15, UBASH3B, PYCR1, ANKRD2, AIF1L, SYNPO2L, DYSF, C1orf105, FCER1G, ITGB6, RASD2, SBDS, TNIK, FGD4, DHCR7, PLK4, UNC5B, MTM1, TRIM63, FBXO10, TSPAN9, CDC6, FZD6, MAMLD1, CCDC190, RPL37, CPZ, TNNC2, MGAT4A, SETDB2, TOR1AIP2, TEX35, C6orf120, ABI3BP, JAM3, SLC2A4, ELAVL2, KRTAP5-9, AMMECR1, CENPF, SORBS1, MSRB1, TUBA1A, TSPAN2, CCNK, ITPR2, COL6A3, ACTA1, RDH5, FBXO30, CFAP61, CALU, HAPLN3, NCAPH, TOMM40, SGCD, DEPDC1, PDIA4, BEAN1, PLP2, DPP9, GPR34, JAG1, MTHFD1L, NCKAP5L, CCNA2, SPEG, MYBPH, ACLY, LBH, MYO5A, LDLR, FLG, GSTT4, SLC6A15, SCX, EREG, ADAMTS4, CALHM5, VGLL2, SNRPN, NFASC, JAG2, LAPTM5, MYBL2, KIF2A, XIRP2, CDC42EP1, SLC44A2, POU5F1B, MYO1B, RASA4, SNX17, ITGA3, PACSIN1, FRAS1, PKP2, FOXM1, ZNF610, TPM2, KCNH1, GALNT13, COX7A1, FBXO27, CAVIN4, IL21R, GTSE1, KANK1, BAMBI, TTLL11, CDH11, KLHL40, PRICKLE2, TAGLN, SPTB, CCNB2, IER3, H1-5, RHOB, ZNRF3, LCE3D, AGBL1, INO80C, DGKI, USP14, EYA3, ASB9, DTL, ADAMTSL1, TNC, BHLHE40, SRPRA, RTL8B, AHNAK2, KCNB1, GGA2, TIMM8A, GRAMD2B, MCAM, CMKLR2, RBBP5, MSMO1, SOCS3, PDCD1LG2, CD55, HMBS, TGFBRAP1, HECW2, GJA1, ELK3, SYNPO2, TMOD1, RAB40B, CEMIP, FADS1, CKAP2L, MYH7, CDC20, LAD1, GRSF1, MYL12A, OMA1, RRAGD, PHF10, BCKDK, EDNRA, XBP1, CDCA8, PTK6, SFXN3, SGO1, DESI2, EAF2, CORO6, NUPR1, HDAC9, UBE2C, CAPN6, TRIM72, SRL, TCAP, HBEGF, SLBP, MYPN, BMP2, SERPINE1, DUSP7, SLIT2, PTP4A3, SMYD1, MAMDC2, PLEKHO1, KLHL30, WNT5A, ZNF592, PBK, TMEM231, SCGB1D2, NACA, TAL2, HGS, PSMA3, TMEM38B, RBM24, EOLA1, MYL6B, MSI2, CHSY3, HSPB8, TRIM54, ALDH1A1, ALDH1L2, PODXL, VSTM4, ARPP19, CD24, PKHD1, GBP2, RAP1B, PSORS1C1, UBQLNL, E2F7, PTPN13, CACNA2D1, SRPX2, CTHRC1, IGSF22, TPM1, IL6ST, NTN4, PGM5, RPS12, MYOM3, BRIP1, GAMT, F2R, UCP3, KLHL41, SH3GL1, ZNF106, FAM43A, SPRY2, PALMD, HMGCS1, POLR3H, KATNB1, CTSC, POP1, LRRC14B, CPEB4, NRXN2, TSPAN7, SOD3, C1QL4, P2RY2, ZNF280B, MPP4, PIK3C2B, ACSL3, CYP51A1, FBXO16, TGFB2, TSPAN14, HSPA5, GDF15, SH2B3, PEG10, TRDN, ATP1B4, NHS, ZNF280A, PTPRF, TMEM164, GTPBP4, PPME1, JPT1, SREBF2, ENC1, MVP, PCDH19, TICRR, TPSB2, HSPB7, A2M, FZD3, IPO4, RGS16, SEMA3C, LPXN, CKMT2, HSPB3, MMP2, CRLF1, CHST3, SIGLEC9, MEDAG, CSRP3, PTGS1, DYNLT3, MYL1, FOSL2, SMTN, SAMD4A, SLC17A2, ZFAND3, KLF2, ARPP21, TNNT3, GPRC5D, KIF23, COL10A1, MAP1LC3C, MYL2, SERPINH1, CSNK1E, PLAAT5, GEMIN5, PRAC1, SLN, CNN2, MYO18A, WARS1, SERPINB12, ARSF, MAP3K20, EFHD1, MYO10, HAS2, ZWILCH, PDZRN3, CHI3L1, PCK2, ENOPH1, PANX1, VPS37B, HTR3E, NPTX2, NGFR, ETV5, HENMT1, TNNT1, PDE7A, CPEB2, CARNS1, PDXP, FBLIM1, SH3BGRL2, IGSF8, COLEC12, MFAP2, CRMP1, ADAMTS12, IDI1, RAET1E, DMPK, PCDH7, DRP2, TCEAL7, ACAT2, PM20D2, SLC25A32, VMA21, PLIN3, CENPP, INHBA, TIMP3, SIPA1L1, CDK18, SULF1, P4HA2, CYP4A11, ITGA7, MAPDA, PRR11, DMD, MYL11, VTA1, STMN2, ACVR1C, ZNF622, FIBIN, DUSP8, FHL3, MYH9, H6PD, SLC41A1, TNNI2, PALLD, SEL1L3, FLRT2, SERINC5, ZNF474, SLC24A2, GLUD2, PBDC1, NRG1, PRKAG3, C1orf87, SEMA6A, TUBA1B, SLC35F5, SLITRK4, AKAP13, SLC22A15, GALNS, ENAH, STAM2, TACC1, IMPG2, INSIG1, FST, TAF1D, TUFT1, TENM2, STC1, TXLNB, AGT, PLN, TPM4, PLK1, NID1, INA, SMAGP, CACNA1H, ALYREF, HAS1, ENPEP, USP2, LRRN1, PLCH1, TOP2A, PDLIM4, RPN2, C2CD3, ROS1, SCAF1, FLVCR2, AK5, CCBE1, ITPRIP, EIF5A2, UTS2R, SH3BGR, CRIP2, DSTN, NEB, YES1, TMEM236, NPAS2, FER1L6, SKA1, SRPK3, PTPRD, NXPE2, PREPL, A1CF, KPNA6, MAK16, HASPIN, MYH7B, HRC, GNAI2, IKBIP, MSANTD4, CDK6, CKAP4, ANTXR2, NPTN, NR4A3, SORBS2, MYOG, ZYX, DNTTIP1, PPARGC1A, PPM1E, XPOT, PRC1, GREM1, PPP2R3A, LDLRAD3, GRIK2, NAV3, TARS1, CCDC39, AFAP1L2, PAPPA2, LIFR, MEF2D, SLC38A3, ALPK3, ELN, ADAM17, VNN1, MAP3K8, MYORG, CACNG1, KRT31, IGSF23, PHOSPHO1, RASL11B, SLC2A5, CCDC169-SOHLH2, ADAMTS9, BORCS5, LDHA, CELSR1, CABLES1, ADAMTS1, PRKAA2, P2RX1, RALA, ADAMTS6, CEP20, DCLK1, OARD1, ANKRD52, ADCY2, GSN, LEUTX, PALM2AKAP2, ARHGAP11A, RAB9B, DDN, VLDLR, ICAM3, JPH2, EP300, FITM2, ASAH2B, ENDOD1, YRDC, SLC8A3, POSTN, WDR1, MOSPD1, TIMM50, CLCN6, HTRA1, PPP1R12B, ABLIM3, YIPF7, MANF, SNX6, PRR16, MAPKAPK3, ADAMTS5, WIPI1, GIPC2, COPZ2, TRIB3, ABCA4, UAP1L1, NREP, CSTF3, NT5DC3, ZNF280C, PGBD5, P4HA3, LMOD3, DUSP10, PAICS, ANGPTL2, GNA13, KCTD15, ZNF451, KISS1, ICMT, MAPRE1, LIMCH1, NAV1, SYPL2, KPRP, ACACA, CRIP1, WIPF3, ESCO2, MAP4, AGMAT, DNASE1L1, ESYT1, CENPI, BNC1, RGMB, LMOD2, STARD4, AVPI1, H2AC13, HMGCR, NOP14, VARS1, PDE2A, EXOG, DYNLL2, HSPB6, SIK1, SLC7A1, FKBP4, ATP2A2, ABCG1, KIF24, MCRIP1, CHAC1, ACTR3, CREB3L1, S100A4, TMEM38A, FBLN1, OLFML3, MAL, PRKCQ, NEGR1, PLEKHA2, SHB, NMRK2, SSR3, MYC, SNTB1, MMP15, TRAF6, DUSP3, CNPY1, SMOC1, PURB, KCNC4, MYOM1, MLIP, INPP4B, MYL4, CTSH, DHCR24, TM4SF1, SCG2, PADI2, CCDC144A, MROH8, FRK, KNSTRN, ITGB3, ADAMTS14, DNAJC10, NEK2, COL4A1, KIF2C, RGS3, PGP, UNC45B, SOX15, RAP2A, OSBP2, GUCD1, EGR1, PIGP, CLMP, PLAT, RNF115, GRK3, NEK6, SBK1, RFLNB, TP53I11, ALDH1B1, ALCAM, TSR1, ATOSB, KLHL31, ATP8B2, CDK4, DNAJB5, MID1IP1, COL19A1, GPSM2, SHCBP1, UBE2D4, RGS4, DLGAP5, MSN, TPM3, CCDC141, RPL12, BTG2, UBE2W, IGK, SQLE, MINAR1, FNIP2, AMZ2, CCDC3, CNDP2, CACNB1, PNPLA3, GDF6, TMTC1, SLC39A14, RRM2, PAG1, SLC1A5, COX6A2, PPP1R3A, OR4S1, FRMD4B, GPX7, IQGAP3, ASPM, SERPINB7, ALPL, CD44, PCNA, MOB1B, ITGA11, SVIL, APOL4, ABCC9, KIF20A, IRAK1, RTL3, RNF122, LRRFIP1, FXYD3, URB1, MYH6, NPPA, KCTD12, RCC2, SACK1H, RRP12, ULBP1, IQCB1, MYF5, SHF, KCNMA1, DMWD, TNFAIP3, MYBPC2, LIMS1, CDC45, MYH8, NAA50, SHISA2, ST8SIA2, ACHE, CYP4F2, RBFOX1, MEF2A, CD109, BCAT1, ZFP36L2, FUOM, SGIP1, KDM1B, CEACAM19, MTPAP, SLCO4C1, NAV2, KIF14, HCN2, KDELR3, COL5A1, CRYAB, DACT1, CLCN4, MET, RASGRF1, LRRC17, TJP2, MYO1D, MRTO4, BCL2L11, CHRNG, EXTL1, CCNE2, ACTN2, IGF2R, LRRC66, CTNNAL1, ANLN, CNNM4, TGFB3, SIRPA, CD276, BRF1, ACSL4, C3orf52, RUSC2, LIMS3, GPNMB, TPD52L1, TNIP1, FAM111B, PI4K2A, EML1, PRKCA, LTBP1, TAF13, ZBTB7C, JPH1, MELK, SLCO5A1, TUBB6, ASF1B, PIPOX, CSPG4, NES, SNX18, SMIM5, HJURP, NOAZFP, ARL4D, PCLAF, TPRG1, LRRC58, UTP11, LTF, MPC1, PLEC, HS2ST1, TFPI2, SREBF1, APOBEC2, AURKB, PPM1K, GPRC5B, NUFIP2, SCN4A, GYS1, PVALB, AK4, TOR4A, DCBLD2, ERLIN1, DPYSL5, NMNAT2, COLQ, THSD1, LOXL4, PAQR5, KPNA4, YARS1, MMP14, THBS2, H2AC21, RAD51, MYLIP, SNX12, SDAD1, CASZ1, TMOD4, SSX4, PTP4A2, PPTC7, SH3PXD2B, CIDEC, ATXN1, CARNMT1, ODC1, MTUS2, CFL2, DAAM1, NFX1, PDLIM3, DIPK1A, ITGB8, HJV, COX8A, FERMT3, SSNA1, NOTCH3, C7, PCYT2, RASAL2, BASP1, APOOL, CDCA2, ADRA1B, TULP4, MCF2
